Paper: PMC12243047
Source: Rummagene, which extracts columns of genes from supplementary tables. Genes are given as human symbols even where the study used another organism, and not in the table's order.

Column: BLOODA_ADV-2021-004792-mmc1.pdf-6-Unnamed_3
Genes (5): PI3 S100A7 S100A8 S100A9 SPRR2G
